Paper: PMC12821066
Source: Rummagene, which extracts columns of genes from supplementary tables. Genes are given as human symbols even where the study used another organism, and not in the table's order.

Column: ztaf113_supplementary_data.docx-0-Gene
Genes (45): MYPN, LMNA, PLN, VCL, BAG3, DSP, EYA4, EMD, ABCC9, RYR2, SGCA, TBX20, TCAP, DSC2, PKP2, SGCD, RBM20, ANKRD1, SYNM, LAMA2, CAV3, CRYAB, CSRP3, TNNT2, FLNC, DSG2, MYBPC3, TNNI3, TNNI1, TMPO, TNNC1, ACTN2, ACTC1, LDB3, TPM1, DES, PRDM16, DMD, LAMP2, MYH7, NEXN, TTN, SLC22A5, MYH6, SCN5A

Column: ztaf113_supplementary_data.docx-1-Gene
Genes (15): DMD, MYPN, LAMP2, TNNT2, SLC22A5, RBM20, MYH6, TTN, MYH7, MYBPC3, NEXN, FLNC, DSP, LMNA, ACTN2
